Paper: PMC6342985
Gene lists read by software from the paper's tables and supplementary files (Rummagene). Names were converted to human gene symbols, whatever the organism studied; row order is not kept.

Column: 41416_2018_Article_332.nxml--Year_Ref
Genes (13): ARID1A, BRAF, BRCA2, CDKN2A, EGFR, KRAS, MET, MYC, NOTCH1, PIK3CA, SMAD4, SMARCA4, STK11
